Source: Rummagene, which extracts columns of genes from supplementary tables. Genes are given as human symbols even where the study used another organism, and not in the table's order.

Genes (1277): A2ML1 AADAT AAGAB ABCB11 ABCB5 ABCC2 ABCC4 ABCC6 ACOT13 ACOXL ACSL3 ACTG1 ACTN2 ACTR3 ACTRT1 ACTRT2 ADAM12 ADAM22 ADAMTS12 ADAMTS16 ADAMTS17 ADAMTS20 ADAMTS3 ADAMTSL1 ADAMTSL3 ADAP1 ADARB1 ADARB2 ADAT1 ADCY1 ADCY8 ADGRD1 ADGRE2 ADGRG2 ADGRV1 ADIPOQ ADPRHL1 AFAP1 AFDN AFF2 AFF3 AGAP1 AGBL4 AGMO AGTPBP1 AHR AK5 AKAP3 AKAP6 AKR1C8 AKT3 ALCAM ALG10 ALG1L2 ALK ALLC ALMS1 ALPK2 AMDHD1 ANKFN1 ANKRD17 ANKRD28 ANKRD30A ANKRD36 ANKRD36B ANKRD36C ANKS1B ANLN ANO1 ANO2 ANO5 ANTXR2 AP2A2 APOA4 APOBEC3B APOL5 APOLD1 APP ARAP2 ARHGAP11B ARHGAP15 ARHGAP18 ARHGAP19 ARHGAP20 ARHGAP40 ARHGAP42 ARHGEF10 ARHGEF10L ARHGEF18 ARHGEF26 ARID1B ARID2 ARID3B ARL13A ARL15 ARMC3 ARMCX4 ARMH3 ARSB ARV1 ASAP1 ASAP2 ASB5 ASB9 ASMT ASTN2 ATAD2B ATF3 ATG10 ATG7 ATP11A ATP13A4 ATP2B2 ATP8A2 ATP9A ATP9B AVEN B4GALNT3 B4GALT1 B9D2 BAAT BABAM2 BAGE BANP BBS9 BCL11A BCL2 BHMT BICC1 BIRC7 BRAP BRCA2 BRF1 BRI3BP BTNL2 BTNL9 C10orf67 C12orf42 C13orf42 C17orf67 C1orf159 C20orf203 C2orf80 C4BPA CA10 CABIN1 CACNA1B CACNA1C CACNA2D3 CACNB2 CADM2 CALB2 CALCOCO2 CALN1 CAMK1D CAMK2B CAMKMT CAMTA1 CARF CASP8 CASP8AP2 CATSPERB CBLB CBX1 CCBE1 CCDC136 CCDC141 CCDC148 CCDC150 CCDC171 CCDC196 CCDC33 CCDC40 CCDC57 CCDC66 CCDC77 CCDC88C CCK CCL19 CCNG1 CCPG1 CCR4 CCSER1 CD163L1 CD226 CD320 CD5 CD99 CDA CDC27 CDCP1 CDH10 CDH13 CDH23 CDH3 CDH4 CDH8 CDH9 CDK14 CELA3B CELF2 CELF4 CELSR1 CENPI CEP126 CEP128 CEP295 CEP44 CEP72 CERS3 CFAP206 CFAP299 CFAP57 CFDP1 CFHR3 CFTR CHL1 CHPT1 CHRNA7 CHST13 CIMAP3 CIMIP6 CIROZ CKAP2 CKM CLASP2 CLCN5 CLEC17A CLEC5A CLEC6A CLIC4 CLPTM1L CLSTN1 CLTCL1 CLVS1 CMIP CMTR2 CNGB3 CNIH3 CNOT10 CNOT2 CNR2 CNST CNTN4 CNTN5 CNTNAP2 CNTNAP3 CNTNAP3B CNTNAP4 COL13A1 COL18A1 COL19A1 COL21A1 COL22A1 COL23A1 COL4A1 COL4A2 COL4A3 COL5A1 COL6A6 COL9A3 COMMD7 COMMD9 COPS7A CPNE4 CR1 CRCP CREBL2 CRLF3 CRPPA CRTC3 CSGALNACT1 CSGALNACT2 CSMD1 CSMD3 CSRNP1 CSTPP1 CT45A3 CT55 CTDP1 CTDSPL CTNNA2 CTNNA3 CTNNBL1 CTNND2 CTSO CUL4A CUX2 CWC15 CWC25 CWF19L2 CYP2A6 CYP2D7 CYP4F11 CYP4F12 DAAM2 DAB1 DACH1 DACH2 DACT2 DAPK2 DAZ1 DAZ2 DAZ3 DAZ4 DCAF1 DCC DCDC1 DCDC2 DCLK1 DCLK2 DDX10 DDX46 DDX50 DDX6 DEAF1 DEFB107A DEFB121 DEFB131A DENND1A DENND1B DENND4C DEPDC1B DEUP1 DGKB DGKI DHRS4L2 DHRSX DIAPH3 DIP2C DIPK2B DISC1 DISP1 DLEC1 DLG1 DLGAP2 DLGAP4 DMBT1 DMD DMPK DMXL1 DMXL2 DNAH10 DNAH12 DNAH9 DNAJB12 DNAJB13 DNAJB6 DNAJC15 DNER DNPEP DNTTIP2 DOCK1 DOCK10 DOCK5 DOCK8 DOK7 DPP10 DPP6 DPP8 DPY19L2 DPYD DRC9 DSCAM DSG4 DST DYM DYNC2I1 DYSF EBPL ECRG4 EDIL3 EED EFCAB6 EFEMP1 EHBP1 EHMT1 EIF2AK1 EIF3B EIF3H EIPR1 ELAVL4 ELOVL4 ELP4 EML4 EML5 EML6 ENAM ENTREP2 EP400 EPHA3 EPHA5 EPHA8 EPPK1 EPSTI1 ERBB4 ERC1 ERC2 ERICH1 ESR1 ETFBKMT ETHE1 ETV6 EXD3 EXOC2 EXOC6 EYA1 EYA2 EYS FAM111B FAM120B FAM135B FAM13A FAM149A FAM151A FAM153A FAM167A FAM171A1 FAM186B FAM227A FAM234A FAM90A10 FARP2 FAT3 FBXL14 FBXO47 FCGBP FCMR FER FERMT1 FETUB FGF12 FGGY FH FHIT FHOD3 FKBP3 FKBP5 FMN2 FMR1NB FOCAD FOXJ3 FOXK2 FOXN3 FRAS1 FREM3 FRK FRMPD4 FRYL FSHR FSTL4 FSTL5 FUT9 FXYD5 FZD3 GABBR2 GABRA5 GABRB3 GABRG2 GAGE2C GAK GALM GALNT13 GALNT17 GALNT18 GALNT9 GALNTL6 GALR1 GARRE1 GBP3 GCC1 GDF3 GFRA2 GJD4 GLI2 GLIS1 GLRA3 GMDS GMFB GNGT1 GNPDA1 GNPTAB GPA33 GPC6 GPHN GPI GPKOW GPR137B GPR149 GPR158 GPR35 GPRIN2 GRAMD1B GRAMD2B GRAMD4 GREB1L GRIA2 GRID2 GRIK1 GRIK2 GRIK4 GRIN2A GRIN3A GRM4 GRM7 GSAP GSG1L GSTM1 GUCY1A2 HACE1 HAUS2 HCAR3 HEATR1 HEATR4 HFE HHAT HIC2 HIF3A HIVEP3 HNRNPC HOMER2 HPCAL1 HPSE2 HRNR HS2ST1 HSF2BP HTRA3 HYDIN ICOSLG IFNAR1 IFT52 IFT81 IGFL3 IGH IGSF9B IKBKB IL1RAPL2 IMPG1 ING3 ING5 INPP5A INSIG1 INTS2 IP6K1 IQGAP3 IQSEC3 IRS2 ISOC2 ITGA11 ITGA9 ITGBL1 ITPKB ITPRID1 ITSN1 JAM3 JPH2 KALRN KATNAL2 KCNAB1 KCNB2 KCND2 KCNG2 KCNIP1 KCNIP4 KCNJ5 KCNJ6 KCNJ9 KCNK1 KCNK2 KCNMA1 KCNN3 KCNQ5 KCNS3 KCTD8 KDM2A KDM2B KDM4C KDM6B KGD4 KIAA1549L KIF1A KIF26B KIF3B KIR3DL2 KIRREL3 KLHDC2 KLHL14 KLHL2 KLHL24 KLHL27 KLHL3 KLHL32 KLRC1 KLRC3 KREMEN1 KRT75 KSR2 L3MBTL4 LAMA2 LAMP3 LBP LCT LDLRAD3 LEO1 LEPR LGI1 LGR6 LHFPL3 LHFPL6 LHPP LIG3 LINGO2 LMLN LMNTD1 LPA LPP LRBA LRFN5 LRMDA LRP1B LRP5 LRP8 LRRC23 LRRC27 LRRC36 LRRC38 LRRC4C LRRC7 LRRTM4 LTBP1 LUZP2 LY75-CD302 MACROD2 MACROH2A1 MAD1L1 MAGI3 MAML2 MAML3 MAMLD1 MAN2B2 MAP3K13 MAP3K7CL MAP3K9 MAPK3 MAPRE2 MBD3L3 MBD3L5 MBNL2 MCC MCF2L MCF2L2 MCM10 MCM4 MCTP1 MCTP2 ME3 MECOM MED12L MED27 MED6 MEGF11 MEIS2 METRNL METTL25B MGAM MGAT4C MGAT5B MGMT MICAL3 MIMS1 MISO1 MKRN2 MLPH MMP8 MOCS1 MORN1 MPPED1 MRAP2 MRFAP1 MRGPRX1 MROH5 MRPL21 MRPS28 MRTFA MSR1 MSRA MTCH2 MTERF3 MTUS2 MUC16 MUC19 MUC4 MXRA5 MYBL2 MYCT1 MYO10 MYO16 MYO18B MYO1G MYO5A MYO5B MYO7A MYOM1 MYRFL MYRIP MYT1L NAALADL2 NAIP NALCN NALF1 NAV2 NBEA NBPF1 NCAM2 NCAN NCBP3 NCEH1 NCF4 NCKAP5 NCOA3 NCOA7 NDST3 NDST4 NEDD4L NEMF NFATC1 NFATC3 NFATC4 NFIA NFIC NGEF NIBAN1 NKAIN2 NKAIN3 NLGN4X NLGN4Y NLRP9 NME7 NMT2 NOL4L NOPCHAP1 NPAS3 NPHP4 NPM2 NPSR1 NR1I2 NRCAM NRDC NRDE2 NRIP1 NRXN1 NRXN3 NSRP1 NT5C1A NT5M NTF3 NTM NTSR1 NUMB NUP93 NUTM1 NUTM2B NUTM2F NXN NXPH1 NYX ODAD4 OGDHL OLFM1 OPHN1 OPRK1 OPRPN OR11H4 OR14I1 OR2A1 OR2G6 OR2T1 OR2W3 OR56B1 OR5P2 OR5P3 OR6C3 OR7D2 OR8G1 OR8U8 OR9Q1 ORM1 OSBPL5 OTOF OTUD7A OXSR1 P2RY2 P3H2 PADI3 PAIP1 PAK2 PAM PAQR5 PARD3B PARVB PATL1 PBX3 PCBP3 PCCA PCCB PCDH11X PCDH11Y PCDH15 PCDH9 PCDHB2 PCDHB7 PCLO PCMT1 PCNT PCSK5 PDE10A PDE1C PDE2A PDE4B PDLIM3 PDSS1 PDZRN3 PEPD PGA5 PGBD2 PGBD5 PHACTR1 PHC3 PHF2 PHF21B PHKA1 PIAS1 PIGN PIGP PIGU PIK3C2G PIK3C3 PIK3CA PIK3R6 PIKFYVE PITPNM1 PKD1L3 PKHD1 PKNOX1 PLA2G6 PLAAT2 PLAUR PLCB1 PLCL2 PLCXD3 PLD5 PLEKHG4B PLOD2 PLPP4 PNMA5 PNPLA3 POTEC POU2F3 PPFIA2 PPIAL4A PPP1R12A PPP1R14C PPP1R37 PPP2R5A PPP3CA PPP6R2 PRAMEF13 PRB2 PREX2 PRIM2 PRKCA PRKG1 PRKN PRORP PRPSAP2 PRR20E PSD3 PTCRA PTGR1 PTK2 PTK2B PTPN4 PTPRB PTPRD PTPRH PTPRK PTPRN2 PTPRT PXDN PYGL QRFPR QTGAL RAB11FIP3 RAB3B RAB3C RAB40A RAB40B RABGAP1L RABGEF1 RAD23B RAD51B RAD54L2 RAF1 RALYL RAPH1 RASGEF1C RBFOX3 RBM33 RBMY1B RBPMS RCAN2 RERE REV1 RFX2 RGL1 RGS17 RGS21 RGS7 RHBDL2 RHEX RIC3 RIMBP2 RIMS1 RIN3 RIPOR2 RLIM RMND5A RNF122 RNF141 RNF144B RNF2 RNF213 RNF214 RNF217 RNF38 ROBO1 ROBO2 RORB RP1 RPGRIP1 RPIA RPL5 RPRD1A RPS6KA2 RPS6KA6 RPSA2 RPTOR RRAS2 RRBP1 RSPH14 RSRC1 RTL4 RTN1 RUFY1 RUNX1 RUSC2 RWDD2B RYBP RYR1 RYR3 SACK1F SAMM50 SAMTOR SAR1B SART1 SBF2 SCAP SCAPER SCARA5 SCFD1 SCMH1 SCML4 SCN5A SCN9A SDCCAG8 SDHA SDK1 SDK2 SEC63 SEL1L SEL1L2 SEMA5A SENP7 SERAC1 SERINC2 SESTD1 SFMBT1 SFRP2 SGCZ SGK1 SGK3 SHANK2 SHANK3 SHC2 SHISA5 SHISA6 SHISAL1 SHROOM2 SIMC1 SIPA1L3 SIRAL1 SIRPB1 SLAIN1 SLC10A7 SLC12A8 SLC19A1 SLC1A1 SLC1A2 SLC20A2 SLC22A1 SLC22A2 SLC24A2 SLC24A3 SLC25A18 SLC25A24 SLC25A26 SLC25A30 SLC25A37 SLC35F1 SLC35F3 SLC38A4 SLC38A8 SLC39A11 SLC44A5 SLC45A1 SLC5A11 SLC6A12 SLC9A1 SLC9A9 SLC9B1 SLC9C1 SLCO1B1 SLCO1B3 SLIT3 SMARCA2 SMARCC1 SMG1 SMG6 SMIM3 SMN1 SMOC2 SMUG1 SMYD3 SNRNP35 SNRPF SNRPN SNTB2 SNTG1 SNTG2 SNX7 SNX9 SPAG16 SPANXB1 SPANXC SPAST SPATA3 SPATA31A1 SPC25 SPEF2 SPI1 SPIDR SPNS3 SPOCK3 SPTLC3 SRP54 SRSF9 SSBP2 SSC4D ST18 ST8SIA4 ST8SIA5 STAB2 STIL STK24 STOML3 STON2 STRN3 SUCLG2 SULF2 SUPT20HL1 SYK SYNDIG1 SYNE3 SYNM TAB3 TACR3 TADA1 TADA2A TAF3 TAF4 TAF4B TAFA5 TANC1 TARP TAX1BP1 TBC1D16 TBC1D22A TBC1D9 TBCA TBCD TBCK TCEA3 TCERG1L TCP11 TCP11X2 TDRD5 TECPR1 TECTA TENM1 TENM3 TENM4 TENT2 TERT TEX11 TG TGFA TGM2 THBS2 THRAP3 THSD4 THSD7A TIAM2 TIMM23 TLCD3A TLCD5 TLL1 TLL2 TLR2 TM4SF1 TMC6 TMEM106B TMEM108 TMEM120B TMEM132B TMEM132C TMEM132D TMEM163 TMEM178B TMEM192 TMEM200A TMEM242 TMEM41B TMEM68 TMLHE TMTC1 TNFSF13B TNKS TNN TNR TNS1 TNXB TOLLIP TOP1MT TOX2 TOX4 TP63 TPD52L1 TPH2 TPO TPPP TRAF6 TRAPPC12 TRAPPC9 TRARG1 TRIAP1 TRIM16 TRIM37 TRIM48 TRIM54 TRIM6-TRIM34 TRIM8 TRIML1 TRIO TRMT10C TRPM3 TRPM4 TSHZ2 TSLIG1 TSPAN13 TSPAN9 TSPY2 TTYH1 TUBGCP3 TUBGCP5 TXLNB TXN TXNDC16 TYR TYW1 TYW1B UACA UBE2E3 UBE2QL1 UBXN8 UCK2 UCN3 UGT2A1 UGT2B17 ULK1 ULK4 UNC13C UNC5D UNKL URI1 USO1 USP12 USP3 USP4 USP47 UST VANGL1 VAPB VAV2 VAV3 VCX2 VCX3A VCX3B VEZF1 VGLL4 VHL VIPR2 VMP1 VPS13D VPS37B VPS53 VWA2 WAPL WAS WDR43 WDR7 WDSUB1 WNK2 WWP1 WWTR1 XAGE1B XIRP2 XRCC4 XRN2 XXYLT1 YBEY ZBTB34 ZBTB8A ZC3H13 ZDHHC11 ZDHHC13 ZDHHC14 ZFP14 ZFPM1 ZFPM2 ZFYVE28 ZGRF1 ZMAT4 ZNF138 ZNF16 ZNF217 ZNF236 ZNF275 ZNF322 ZNF334 ZNF486 ZNF490 ZNF532 ZNF565 ZNF605 ZNF623 ZNF627 ZNF648 ZNF665 ZNF681 ZNF7 ZNF804A ZNF91 ZNF92 ZNF99 ZNG1F ZP2 ZZEF1
Column: 12935_2022_2728_MOESM2_ESM.xlsx-SV-Unnamed_22
Caption: summarized in Table 1. N50 range of the analyzed DNA molecules were 195.4 to **2**  Additional file 2: Table S1. Genome mapping summary. Table S2. All non-masked CNVs called by Bionano Analysis Pipeline. Table S3. All SVs called by Bionano Analysis Pipeline

Paper: PMC9548106
